Paper: PMC12559432
Source: Rummagene, which extracts columns of genes from supplementary tables. Genes are given as human symbols even where the study used another organism, and not in the table's order.

Column: 41467_2025_65227_MOESM10_ESM.xlsx-Supplementary_Data_8-Supplementary_Data_8_Antibodies_used_for_immunohistochemical_staining
Genes (11): ARX CDX2 CHGA GATA3 KRT7 PDX1 RB1 SATB2 SYP TG TTF1
